Source: Rummagene, which extracts columns of genes from supplementary tables. Genes are given as human symbols even where the study used another organism, and not in the table's order.

Genes (49): IFNG KLRC4 DUSP4 KLRC2 LAG3 ENTPD1 KLRD1 GZMB GNLY HLA-DQA1 FAM3C CD63 KIR2DL4 HAVCR2 CTSD KLRK1 RGS2 VCAM1 CLEC2B HSPA6 APOBEC3G PRF1 ALOX5AP NKG7 CARS1 ATP8B4 PLPP1 CTSW FXYD2 TNFSF4 RGS1 TNFRSF9 ITGAE CXCL13 GZMA GZMH CD8A CCL3 ZNF683 CCL5 KLRC1 CSF1 CRTAM CD8B GALNT2 ID2 CXCR6 GEM HOPX
Column: 41467_2024_52977_MOESM7_ESM.xlsx-CD8_Tex-CXCL13-gene

Genes (50): PCLAF CDCA8 KIF11 H2AC13 TUBA1B GZMB RRM2 GZMA H3C4 CENPF HMGN2 TUBB H3C3 UBE2C NUSAP1 DUT H2AZ2 SMC4 TPX2 H2AC16 H4C3 STMN1 CDK1 BIRC5 KIFC1 TOP2A H2AC11 CDC20 CDKN3 TMPO HMGB1 SMC2 H1-3 ASPM KIF22 H1-2 H3C7 CKS1B H3C2 H1-4 TYMS CENPE KNL1 H2AC14 TK1 HLA-DRA MKI67 H1-5 HMGB2 CCNA2
Column: 41467_2024_52977_MOESM7_ESM.xlsx-CD8_Tex-STMN1-gene

Genes (48): TBC1D4 IKZF2 ACP5 GCNT1 DUSP4 LAIR2 MALT1 GK RHBDD2 LAYN TNFRSF1B CARD16 CTSC CD177 BEX3 IL1R2 TIGIT MAGEH1 S100A4 GLRX HTATIP2 FOXP3 GBP5 SLAMF1 IL32 GBP2 RTKN2 SYNGR2 IL2RA LY75 TBC1D8 STAM CADM1 DNPH1 SAT1 GADD45A PKM LTB TNFRSF18 CCR8 CD27 BATF TNFRSF4 TNFRSF9 F5 ICOS CTLA4 PMAIP1
Column: 41467_2024_52977_MOESM7_ESM.xlsx-CD4_Treg-TNFRSF4-gene

Genes (50): CD40LG CXCL13 FOXN2 TP53BP2 FAAH2 PLIN2 RNF19A AFF3 IGFL2 SRGN POR SELL FKBP5 SESN3 CHN1 GK KIAA0319L TMEM123 FYB1 SESN1 DNAJB14 NR3C1 RNASET2 TSHZ2 HIPK2 CPM ICA1 ITPR1 NAP1L4 THADA NUDT16 G0S2 PTPN13 SMCO4 MTHFD2 CH25H MAGEH1 H2AZ1 NMB BCAT1 CRYBG1 CD28 CD200 ELMO1 PGM2L1 PASK CCR7 TIAM1 TNFSF8 IL6ST
Column: 41467_2024_52977_MOESM7_ESM.xlsx-CD4_Tfh_Th1-CXCL13-gene

Genes (50): AEBP1 GREM1 PLAU COL5A1 COL7A1 WNT5A CTSK IGFBP3 CTHRC1 VCAN LGALS1 LOXL2 TNC CXCL1 COL6A1 SPON2 INHBA THY1 SERPINH1 CD82 COL11A1 CTSB BGN COL1A1 COL10A1 SULF1 COL12A1 ADAMTS2 RCN3 COL5A2 COL6A3 CRABP2 MFAP2 RARRES2 SPARC CST1 HOPX PPIB MMP3 POSTN MMP1 CNN2 MMP11 COL3A1 FN1 MMP14 COL1A2 NREP THBS2 SDC1
Column: 41467_2024_52977_MOESM7_ESM.xlsx-tCAF-MMP11-gene

Genes (49): CXCL2 CTSL CXCL3 CCL20 CCL18 CCL3 IL1B INHBA CXCL5 IL7R IL6 MT2A MIF MT1E LGALS1 MT1F PTGS2 COXFA4L3 TNFRSF6B FLT1 TNIP3 MT1M SERPINB2 MMP9 CCL3L1 MMP12 IL24 CXCL1 FTH1 IL1A MUCL1 MT1G CSF3 ANXA5 TNFSF15 MMP1 RAB13 SPP1 SEC61G CCL4 TM4SF1 TIMP1 MMP10 MT1X MRPL52 CSTB CXCL8 MMP14 MT1H
Column: 41467_2024_52977_MOESM7_ESM.xlsx-Macro-SPP1-gene

Paper: PMC11496748
